Paper: PMC11838299
Source: Rummagene, which extracts columns of genes from supplementary tables. Genes are given as human symbols even where the study used another organism, and not in the table's order.

Column: media-1.xlsx-ExtendedData_Table2-Target
Genes (15): CCR4, CCR6, CCR7, CD4, CXCR3, ENTPD1, FOXP3, GAPDH, HK1, IL10, IL17A, IL2, IL4, IL7R, TIGIT
